Paper: PMC10333231
Gene lists read by software from the paper's tables and supplementary files (Rummagene). Names were converted to human gene symbols, whatever the organism studied; row order is not kept.

Column: 41467_2023_39632_MOESM3_ESM.xlsx-Figue_4b_Indels_LOH-Unnamed_0
Genes (5): ADRA2A, CPXM2, PLEKHA1, TRUB1, VCL
